Source: Rummagene, which extracts columns of genes from supplementary tables. Genes are given as human symbols even where the study used another organism, and not in the table's order.

Genes (17): AMPD1, ANGPTL4, CD36, CETP, CNTF, CNTFR, DRD2, FASN, FTO, IGF1, IL6, LPA, NOS2, NR3C1, PPARG, PTPN1, THRA
Column: IJPO-20-e13205-s001.docx-0-Nearest_Gene

Paper: PMC11803183
